Paper: PMC11971082
Gene lists read by software from the paper's tables and supplementary files (Rummagene). Names were converted to human gene symbols, whatever the organism studied; row order is not kept.

Column: 12672_2025_Article_2221.nxml-Table_2-Gene
Genes (5): GAPDH, HSPA1A, MAPK8, PLEC, UCHL1

Column: 12672_2025_2221_MOESM1_ESM.xlsx-Sheet1-RIPK1
Genes (646): ACHE, ACTB, ACTC1, ACVR1B, ADAMTSL4, ADAR, ADRM1, AFG3L2, AFP, AGFG1, AGO2, AHR, AHRR, AHSG, AIFM1, AIFM2, AIM2, AKAP8L, AKNA, ALYREF, AMBRA1, ANGPT2, ANXA1, AP2B1, AP2S1, APC, APOOL, AREL1, ARHGEF2, ASIC1, ATAD3A, ATF4, ATG5, ATP2A1, ATP5F1C, ATXN2L, AURKA, AURKC, AVEN, AXL, BAG2, BANF1, BAP1, BAX, BBC3, BCL2, BCL2L1, BCLAF1, BDNF, BECN1, BID, BIRC2, BIRC3, BMI1, BNIP3, BNIP3L, BRAF, BRAP, BRD4, BUB1B, C20orf204, C5, C6, C7, C9, CAD, CADM1, CALM1, CALM2, CALM3, CALML5, CALU, CAPN7, CAPZA1, CARD6, CASP1, CASP10, CASP2, CASP3, CASP4, CASP6, CASP7, CASP8, CASP9, CBL, CCL2, CCNT1, CCT3, CCT5, CCT6A, CCT8, CD274, CD40LG, CD74, CDC37, CDC42BPG, CDC7, CDK1, CDK9, CDKN2A, CEP170, CEP44, CERK, CFLAR, CHCHD4, CHL1, CHMP1A, CHMP4B, CHTOP, CHUK, CLEC7A, CLINT1, CLTC, CNBP, COPA, COPB2, COPS2, COXFA4, CPSF2, CPSF3, CPSF6, CRTAM, CTAG2, CTSB, CTSD, CTSH, CTSL, CTSS, CUL3, CUL4A, CXCL1, CXCL5, CYLD, CYP3A4, DAPK1, DCD, DDX17, DDX3X, DDX5, DIABLO, DIRAS3, DNAJA1, DNAJA2, DNM1L, DPEP1, DRD2, DSTYK, DYNLL1, EEF1A1, EEF2, EGFR, EGR1, EIF2A, EIF2AK3, EIF4B, EIF4EBP1, ELAVL1, ELP1, EMD, EPAS1, ERH, ESR2, ESYT2, EZH2, FADD, FAF2, FAP, FAS, FASLG, FASN, FIP1L1, FKBP1A, FLII, FLNC, FLOT1, FLOT2, FLT3, FMR1, FNDC4, FNDC5, FPR1, FUS, G3BP2, G6PD, GBE1, GCC2, GJA1, GJB1, GLTP, GNLY, GOLGA3, GOSR1, GPX4, GSDMD, GSDME, GSK3A, GSK3B, GSN, GTF3C3, H1-10, H1-2, H1-5, H2AC12, H2BC12, HELQ, HEMGN, HGF, HIF1A, HMGB1, HMOX1, HNRNPA1, HNRNPA2B1, HNRNPF, HNRNPH1, HNRNPH3, HNRNPL, HNRNPM, HNRNPU, HOOK1, HPRT1, HPSE, HRNR, HSP90AA1, HSP90AB1, HSPA1A, HSPA1B, HSPA4, HSPA5, HSPA8, HSPA9, HSPBAP1, HSPD1, HTRA2, ID1, IDH1, IDH2, IDO1, IFNB1, IFNG, IGF2BP1, IGF2BP3, IKBKB, IKBKE, IKBKG, IL1A, IL24, IL37, IL4, IPMK, IQSEC1, IRAK1, IRF3, ITPK1, IVNS1ABP, JAK1, JUN, KCTD5, KEAP1, KHDRBS1, KIAA1191, KIF11, KL, KLF6, KLHDC10, KRT1, KRT10, KRT14, KRT16, KRT18, KRT19, KRT2, KRT5, KRT6A, KRT7, KRT8, KRT86, KRT9, LACTB, LAMP2, LARP1, LEF1, LGALS1, LGALS3, LIMCH1, LITAF, LRP1, LRRC59, LRRFIP2, LTBP1, LZTS3, MAIP1, MAP1B, MAP1LC3A, MAP3K7, MAPK1, MAPK14, MAPK3, MAPK8, MAPKAPK2, MEFV, MERTK, METTL3, MGA, MIB2, MIF, MKRN1, MLF2, MLKL, MMP13, MPP1, MPRIP, MRPS12, MTOR, MTX1, MTX2, MVP, MYC, MYCBP, MYD88, MYH14, MYH9, MYL12A, MYL6, MYL6B, MYO1B, MYO1C, MYO1D, MYO5A, MYO6, NAT1, NAT2, NFAT5, NFE2L2, NFKB1, NFKBIA, NFS1, NGFR, NLRP3, NME8, NOD2, NOX4, NPM1, NQO1, NRIP1, NSUN2, NUCLEOLIN, NUDT21, NUP214, OBI1, OGT, OPTN, OTUD1, OTUD4, OTULIN, PABPC1, PABPN1, PADI4, PAK1, PALMD, PANX1, PARK7, PARP1, PAWR, PCBP1, PCM1, PDCD6IP, PDIA4, PDIA6, PDLIM7, PELI1, PFKL, PGAM4, PGAM5, PGLYRP1, PIKFYVE, PINK1, PITPNA, PKM, PKP2, PKP3, PLEC, PLEKHA5, PLK1, PNKD, PNN, POF1B, PPM1B, PPP1CB, PPP1R12C, PPP1R3G, PRDX1, PREB, PRKAA1, PRKAA2, PRKN, PRPF40A, PRPF8, PRPS1, PRSS1, PSMA3, PSMC4, PTEN, PTGES3, PTPN6, PYCARD, PYGM, RAD23B, RAI14, RALBP1, RANBP2, RARA, RARG, RB1, RBCK1, RBM14, RBM14-RBM4, RBM25, RBMX, RCC2, RCN1, RELA, RFWD3, RHOXF2, RIGI, RIOK1, RIPK2, RIPK3, RNF31, RNGTT, RPL10A, RPL11, RPL12, RPL13, RPL13A, RPL15, RPL17, RPL22, RPL23, RPL23A, RPL26, RPL27, RPL28, RPL29, RPL3, RPL34, RPL35, RPL38, RPL39, RPL4, RPL5, RPL6, RPL7, RPL7A, RPL9, RPLP1, RPLP2, RPS10, RPS12, RPS13, RPS14, RPS16, RPS17, RPS18, RPS19, RPS20, RPS23, RPS24, RPS25, RPS26, RPS27, RPS27L, RPS29, RPS3, RPS4X, RPS6, RPS8, S100A10, S100A4, S100A6, SACK1D, SCYL2, SEC16A, SERBP1, SERTAD1, SF1, SFPQ, SFTPA1, SGK1, SHARPIN, SIRPA, SIRT2, SIRT3, SIRT5, SIRT6, SKP2, SLC16A1, SLC25A1, SLC25A10, SLC25A13, SLC25A37, SLC25A5, SLC25A6, SLC30A9, SLC39A7, SMN1, SMN2, SNCA, SNRPE, SNRPF, SOAT1, SOX17, SP1, SP6, SPATA2, SQSTM1, SRC, SRP14, SRRM2, SRSF1, SRSF10, SRSF3, SRSF4, SRSF6, SRSF7, SRSF9, SSBP1, STAT3, STING1, STK38, STUB1, SVIL, SYNCRIP, SYVN1, TAB1, TAB2, TAB3, TANC2, TANK, TARDBP, TBK1, TCOF1, TCP1, TET2, TGFBR1, THRAP3, TICAM1, TIMM50, TLE6, TLR3, TLR4, TMEM165, TMEM263, TMEM44, TMOD3, TNF, TNFAIP3, TNFRSF10A, TNFRSF10B, TNFRSF1A, TNFRSF1B, TNFRSF21, TNFRSF25, TNFRSF8, TNFSF10, TNFSF12, TNIP1, TNIP2, TNIP3, TNNT2, TNRC6B, TP53, TP53I3, TP63, TPM1, TPM2, TPM3, TPM4, TRA2A, TRA2B, TRADD, TRAF2, TRAF3, TRAF5, TRAF6, TRAFD1, TRIM24, TRIM28, TRIM72, TRIP6, TRPC6, TRPM7, TSC2, TUBA1B, TUBA1C, TUBA4A, TUBB4A, TUBB4B, TUBB6, TUFM, TWF1, TXN, TXNIP, TYRO3, UBAP2, UBC, UBE2D3, UBE2H, UBE2L3, UBL4A, UBR2, UCHL1, UGDH, UHRF1, ULK1, USP22, UTP11, UVRAG, VBP1, VCP, VDAC2, VIL1, VIM, WDR77, WRNIP1, XBP1, XIAP, XRCC1, XRCC5, XRCC6, XRN2, YBX1, YTHDC1, YWHAE, YWHAG, ZAN, ZBP1, ZC3HAV1, ZFP36, ZFP91, ZKSCAN4, ZNF146, ZNF217, ZNF24, ZNF391, ZNF7, ZSCAN20

Column: 12672_2025_2221_MOESM2_ESM.xlsx-Sheet1-MRGs
Genes (538): AAAS, AARS2, ABCB10, ABCD3, ABCE1, ACBD3, ACIN1, ACSF3, ACSL4, ACTB, ACTBL2, ACTL6A, ACTR1A, ACTRT1, ADSS2, AKAP1, AKT1, ALB, ALDH18A1, ALDH2, ALDH3A2, ALDH7A1, AMBRA1, AMFR, ANO6, ANXA5, APAF1, APP, ARFIP2, ARIH1, ARIH2, ARL6IP5, ARMCX3, ATAD3A, ATAD3B, ATG12, ATG13, ATG14, ATG16L1, ATG2A, ATG2B, ATG4A, ATG4B, ATG4C, ATG4D, ATG5, ATG7, ATG9A, ATM, ATP1B1, ATP5F1B, ATP5IF1, ATP6AP1, ATP6V1A, BAG5, BAG6, BCAS3, BCKDK, BCL2, BCL2L1, BCL2L13, BECN1, BET1, BIRC2, BLOC1S1, BNIP3, BNIP3L, C9orf72, CALCOCO2, CALU, CAND1, CANX, CAV1, CCDC47, CCT3, CCT4, CCT7, CCZ1B, CD55, CDC37, CDK11A, CDK5RAP3, CDKAL1, CERS1, CFL1, CHAF1B, CHCHD3, CHMP2A, CHUK, CISD1, CKAP4, CKB, CLEC16A, CLINT1, CNOT4, CNP, COASY, CORO1A, CORO1C, CPT1A, CRNKL1, CSE1L, CSNK2A1, CSNK2A2, CSNK2B, CTNND1, CTPS1, CWC22, CYP51A1, DAP3, DARS2, DCTN4, DDX39B, DDX54, DGKE, DHX38, DHX57, DISC1, DNM1L, DSP, EEF1A1, EEF1G, EEF2, EIF2AK2, EIF2B1, EIF2S1, EIF3C, EIF3F, EIF4A1, EIF4A2, EIF4A3, EMC1, EMC4, ENO1, EPB41L3, EPHA2, EPRS1, EPS15, ERLIN2, ESYT1, ESYT2, EWSR1, FADS2, FAF2, FANCC, FASN, FASTKD5, FBXO7, FBXW11, FBXW7, FDPS, FEN1, FIG4, FIS1, FKBP8, FLOT2, FOXO3, FTMT, FUNDC1, FUS, FXR2, GABARAP, GABARAPL1, GABARAPL2, GANAB, GAPDH, GBA1, GBF1, GDAP1, GDI1, GDI2, GFPT2, GLS, GLUD1, GMPPA, GORASP2, GOT2, GPD2, GPHN, GRN, GSK3A, HDAC6, HIF1A, HK1, HK2, HMGB1, HNRNPD, HNRNPH1, HNRNPM, HNRNPU, HS2ST1, HSP90AA1, HSP90AB1, HSP90B1, HSPA1A, HSPA1L, HSPA8, HSPA9, HSPD1, HTRA2, HTT, HUWE1, IDH2, IDH3A, IDH3B, IGF2R, ILF2, ILK, IMMT, ITCH, JUP, KDELR1, KEAP1, KHNYN, KIF1A, KPNA5, KRT15, LAP3, LBR, LDHA, LMAN1, LONP1, LPCAT3, LRBA, LRPPRC, LRRK2, MAP1LC3A, MAP1LC3B, MAP1LC3B2, MAP1LC3C, MAP2K1, MAP2K2, MAP2K3, MAP3K7, MAPK1, MAPK14, MAPK8, MARCHF5, MAVS, MCL1, MCM7, MDH1, MFF, MFN1, MFN2, MIEF1, MIF, MIOS, MON1A, MON2, MRI1, MRPL37, MRPS2, MRPS30, MST1, MT-ND6, MTARC2, MTCH2, MTERF3, MTOR, MTPAP, MTX1, MTX2, MUL1, MYH9, NAMPT, NAXE, NBR1, NCAPD2, NDUFS1, NDUFV1, NFE2L2, NIBAN2, NIPSNAP1, NIPSNAP2, NKAP, NLRP3, NME4, NPEPPS, NR4A1, NRF1, NUP155, NUP93, OAT, OCIAD1, OGT, OPA1, OPTN, OSBPL11, OSBPL8, OSBPL9, PAICS, PAK2, PARL, PARP1, PCK2, PCNA, PDHA1, PDIA6, PDK1, PELO, PEX13, PFAS, PFKP, PGAM5, PGK1, PGM1, PHAF1, PHB1, PHB2, PHGDH, PI4K2A, PI4KB, PIGK, PIGS, PIGT, PIK3C3, PINK1, PIP4K2C, PITRM1, PKM, PLEC, PLOD2, PLSCR1, POLR3A, POR, PPARGC1A, PPP3CA, PREB, PRKAA1, PRKAA2, PRKCD, PRKCI, PRKDC, PRKN, PRPF8, PTEN, PTPN1, PTRH2, PUM2, PYCR1, RAB1B, RAB7A, RAD23B, RAN, RB1CC1, RCAN1, RCN1, REEP5, RETREG1, RFC3, RFWD3, RHOT1, RHOT2, RIMOC1, RMC1, RMDN3, RMP64, RNF121, RNF31, RNF41, RPL11, RPL12, RPL15, RPL18, RPL18A, RPL21, RPL28, RPL4, RPL7, RPL8, RPL9, RPLP0, RPS15A, RPS18, RPS2, RPS27A, RPS3, RPS3A, RPS5, RPS9, RRAGC, RUVBL1, SAMM50, SAR1A, SAR1B, SARS1, SCAMP3, SCD, SCRN1, SDHA, SEC22B, SEC23A, SEC24A, SEH1L, SENP3, SERPINB6, SESN2, SF3A1, SF3A2, SGPL1, SH3GLB1, SHC1, SHMT2, SIRT1, SIRT3, SLC12A4, SLC12A6, SLC25A24, SLC25A4, SLC25A5, SLC33A1, SLC3A2, SMARCAD1, SNCA, SNX1, SNX2, SNX3, SNX30, SPATA18, SPATA33, SPCS2, SPG21, SPTAN1, SPTBN1, SQSTM1, SRC, SREBF2, SRP54, SRPRA, SRSF4, STEAP3, STIM1, STK4, STOM, STT3B, STX10, STX17, SUCLA2, SUN1, SYNE2, TAB1, TAFAZZIN, TALDO1, TARDBP, TBC1D15, TBC1D17, TBC1D22A, TBC1D5, TBK1, TCHP, TDRKH, TEX10, TFE3, TFEB, TFRC, TGFB1, THOP1, TIGAR, TIMM23, TIMM44, TMPO, TMX3, TOM1, TOMM20, TOMM22, TOMM40, TOMM5, TOMM6, TOMM7, TOMM70, TOR1AIP2, TP53, TRAF6, TRAP1, TRIM25, TSC2, TSG101, TSPO, TUBA1C, TUBB, TUBB2B, TUBB4A, TUBB4B, TUBB6, TUBG1, TUFM, U2AF1, U2AF2, UBA1, UBA52, UBB, UBC, UBE2D3, UBE2G2, UBE2L3, UBE2N, UBXN1, UBXN6, UCHL1, UGDH, ULK1, UMPS, UQCRC1, UQCRC2, USP15, USP30, USP33, USP36, USP8, UTP18, UVRAG, VAC14, VAPA, VCP, VDAC1, VDAC2, VDAC3, VIM, VPS13C, VPS13D, VPS16, VPS35, VPS45, WARS1, WDR26, WDR41, WIPI1, WIPI2, XPO1, YKT6, YME1L1, YWHAE, YWHAH, YWHAZ, ZC3HAV1, ZFYVE1, ZFYVE16

Column: 12672_2025_2221_MOESM3_ESM.xlsx-Sheet_1-Only_NRGs
Genes (541): ACHE, ACTC1, ACVR1B, ADAMTSL4, ADAR, ADRM1, AFG3L2, AFP, AGFG1, AGO2, AHR, AHRR, AHSG, AIFM1, AIFM2, AIM2, AKAP8L, AKNA, ALYREF, ANGPT2, ANXA1, AP2B1, AP2S1, APC, APOOL, AREL1, ARHGEF2, ASIC1, ATF4, ATP2A1, ATP5F1C, ATXN2L, AURKA, AURKC, AVEN, AXL, BAG2, BANF1, BAP1, BAX, BBC3, BCLAF1, BDNF, BID, BIRC3, BMI1, BRAF, BRAP, BRD4, BUB1B, C20orf204, C5, C6, C7, C9, CAD, CADM1, CALM1, CALM2, CALM3, CALML5, CAPN7, CAPZA1, CARD6, CASP1, CASP10, CASP2, CASP3, CASP4, CASP6, CASP7, CASP8, CASP9, CBL, CCL2, CCNT1, CCT5, CCT6A, CCT8, CD274, CD40LG, CD74, CDC42BPG, CDC7, CDK1, CDK9, CDKN2A, CEP170, CEP44, CERK, CFLAR, CHCHD4, CHL1, CHMP1A, CHMP4B, CHTOP, CLEC7A, CLTC, CNBP, COPA, COPB2, COPS2, COXFA4, CPSF2, CPSF3, CPSF6, CRTAM, CTAG2, CTSB, CTSD, CTSH, CTSL, CTSS, CUL3, CUL4A, CXCL1, CXCL5, CYLD, CYP3A4, DAPK1, DCD, DDX17, DDX3X, DDX5, DIABLO, DIRAS3, DNAJA1, DNAJA2, DPEP1, DRD2, DSTYK, DYNLL1, EGFR, EGR1, EIF2A, EIF2AK3, EIF4B, EIF4EBP1, ELAVL1, ELP1, EMD, EPAS1, ERH, ESR2, EZH2, FADD, FAP, FAS, FASLG, FIP1L1, FKBP1A, FLII, FLNC, FLOT1, FLT3, FMR1, FNDC4, FNDC5, FPR1, G3BP2, G6PD, GBE1, GCC2, GJA1, GJB1, GLTP, GNLY, GOLGA3, GOSR1, GPX4, GSDMD, GSDME, GSK3B, GSN, GTF3C3, H1-10, H1-2, H1-5, H2AC12, H2BC12, HELQ, HEMGN, HGF, HMOX1, HNRNPA1, HNRNPA2B1, HNRNPF, HNRNPH3, HNRNPL, HOOK1, HPRT1, HPSE, HRNR, HSPA1B, HSPA4, HSPA5, HSPBAP1, ID1, IDH1, IDO1, IFNB1, IFNG, IGF2BP1, IGF2BP3, IKBKB, IKBKE, IKBKG, IL1A, IL24, IL37, IL4, IPMK, IQSEC1, IRAK1, IRF3, ITPK1, IVNS1ABP, JAK1, JUN, KCTD5, KHDRBS1, KIAA1191, KIF11, KL, KLF6, KLHDC10, KRT1, KRT10, KRT14, KRT16, KRT18, KRT19, KRT2, KRT5, KRT6A, KRT7, KRT8, KRT86, KRT9, LACTB, LAMP2, LARP1, LEF1, LGALS1, LGALS3, LIMCH1, LITAF, LRP1, LRRC59, LRRFIP2, LTBP1, LZTS3, MAIP1, MAP1B, MAPK3, MAPKAPK2, MEFV, MERTK, METTL3, MGA, MIB2, MKRN1, MLF2, MLKL, MMP13, MPP1, MPRIP, MRPS12, MVP, MYC, MYCBP, MYD88, MYH14, MYL12A, MYL6, MYL6B, MYO1B, MYO1C, MYO1D, MYO5A, MYO6, NAT1, NAT2, NFAT5, NFKB1, NFKBIA, NFS1, NGFR, NME8, NOD2, NOX4, NPM1, NQO1, NRIP1, NSUN2, NUCLEOLIN, NUDT21, NUP214, OBI1, OTUD1, OTUD4, OTULIN, PABPC1, PABPN1, PADI4, PAK1, PALMD, PANX1, PARK7, PAWR, PCBP1, PCM1, PDCD6IP, PDIA4, PDLIM7, PELI1, PFKL, PGAM4, PGLYRP1, PIKFYVE, PITPNA, PKP2, PKP3, PLEKHA5, PLK1, PNKD, PNN, POF1B, PPM1B, PPP1CB, PPP1R12C, PPP1R3G, PRDX1, PRPF40A, PRPS1, PRSS1, PSMA3, PSMC4, PTGES3, PTPN6, PYCARD, PYGM, RAI14, RALBP1, RANBP2, RARA, RARG, RB1, RBCK1, RBM14, RBM14-RBM4, RBM25, RBMX, RCC2, RELA, RHOXF2, RIGI, RIOK1, RIPK1, RIPK2, RIPK3, RNGTT, RPL10A, RPL13, RPL13A, RPL17, RPL22, RPL23, RPL23A, RPL26, RPL27, RPL29, RPL3, RPL34, RPL35, RPL38, RPL39, RPL5, RPL6, RPL7A, RPLP1, RPLP2, RPS10, RPS12, RPS13, RPS14, RPS16, RPS17, RPS19, RPS20, RPS23, RPS24, RPS25, RPS26, RPS27, RPS27L, RPS29, RPS4X, RPS6, RPS8, S100A10, S100A4, S100A6, SACK1D, SCYL2, SEC16A, SERBP1, SERTAD1, SF1, SFPQ, SFTPA1, SGK1, SHARPIN, SIRPA, SIRT2, SIRT5, SIRT6, SKP2, SLC16A1, SLC25A1, SLC25A10, SLC25A13, SLC25A37, SLC25A6, SLC30A9, SLC39A7, SMN1, SMN2, SNRPE, SNRPF, SOAT1, SOX17, SP1, SP6, SPATA2, SRP14, SRRM2, SRSF1, SRSF10, SRSF3, SRSF6, SRSF7, SRSF9, SSBP1, STAT3, STING1, STK38, STUB1, SVIL, SYNCRIP, SYVN1, TAB2, TAB3, TANC2, TANK, TCOF1, TCP1, TET2, TGFBR1, THRAP3, TICAM1, TIMM50, TLE6, TLR3, TLR4, TMEM165, TMEM263, TMEM44, TMOD3, TNF, TNFAIP3, TNFRSF10A, TNFRSF10B, TNFRSF1A, TNFRSF1B, TNFRSF21, TNFRSF25, TNFRSF8, TNFSF10, TNFSF12, TNIP1, TNIP2, TNIP3, TNNT2, TNRC6B, TP53I3, TP63, TPM1, TPM2, TPM3, TPM4, TRA2A, TRA2B, TRADD, TRAF2, TRAF3, TRAF5, TRAFD1, TRIM24, TRIM28, TRIM72, TRIP6, TRPC6, TRPM7, TUBA1B, TUBA4A, TWF1, TXN, TXNIP, TYRO3, UBAP2, UBE2H, UBL4A, UBR2, UHRF1, USP22, UTP11, VBP1, VIL1, WDR77, WRNIP1, XBP1, XIAP, XRCC1, XRCC5, XRCC6, XRN2, YBX1, YTHDC1, YWHAG, ZAN, ZBP1, ZFP36, ZFP91, ZKSCAN4, ZNF146, ZNF217, ZNF24, ZNF391, ZNF7, ZSCAN20

Column: 12672_2025_2221_MOESM3_ESM.xlsx-Sheet_1-Only_MRGs
Genes (432): AAAS, AARS2, ABCB10, ABCD3, ABCE1, ACBD3, ACIN1, ACSF3, ACSL4, ACTBL2, ACTL6A, ACTR1A, ACTRT1, ADSS2, AKAP1, AKT1, ALB, ALDH18A1, ALDH2, ALDH3A2, ALDH7A1, AMFR, ANO6, ANXA5, APAF1, APP, ARFIP2, ARIH1, ARIH2, ARL6IP5, ARMCX3, ATAD3B, ATG12, ATG13, ATG14, ATG16L1, ATG2A, ATG2B, ATG4A, ATG4B, ATG4C, ATG4D, ATG7, ATG9A, ATM, ATP1B1, ATP5F1B, ATP5IF1, ATP6AP1, ATP6V1A, BAG5, BAG6, BCAS3, BCKDK, BCL2L13, BET1, BLOC1S1, C9orf72, CALCOCO2, CAND1, CANX, CAV1, CCDC47, CCT4, CCT7, CCZ1B, CD55, CDK11A, CDK5RAP3, CDKAL1, CERS1, CFL1, CHAF1B, CHCHD3, CHMP2A, CISD1, CKAP4, CKB, CLEC16A, CNOT4, CNP, COASY, CORO1A, CORO1C, CPT1A, CRNKL1, CSE1L, CSNK2A1, CSNK2A2, CSNK2B, CTNND1, CTPS1, CWC22, CYP51A1, DAP3, DARS2, DCTN4, DDX39B, DDX54, DGKE, DHX38, DHX57, DISC1, DSP, EEF1G, EIF2AK2, EIF2B1, EIF2S1, EIF3C, EIF3F, EIF4A1, EIF4A2, EIF4A3, EMC1, EMC4, ENO1, EPB41L3, EPHA2, EPRS1, EPS15, ERLIN2, ESYT1, EWSR1, FADS2, FANCC, FASTKD5, FBXO7, FBXW11, FBXW7, FDPS, FEN1, FIG4, FIS1, FKBP8, FOXO3, FTMT, FUNDC1, FXR2, GABARAP, GABARAPL1, GABARAPL2, GANAB, GAPDH, GBA1, GBF1, GDAP1, GDI1, GDI2, GFPT2, GLS, GLUD1, GMPPA, GORASP2, GOT2, GPD2, GPHN, GRN, HDAC6, HK1, HK2, HNRNPD, HS2ST1, HSP90B1, HSPA1L, HTT, HUWE1, IDH3A, IDH3B, IGF2R, ILF2, ILK, IMMT, ITCH, JUP, KDELR1, KHNYN, KIF1A, KPNA5, KRT15, LAP3, LBR, LDHA, LMAN1, LONP1, LPCAT3, LRBA, LRPPRC, LRRK2, MAP1LC3B, MAP1LC3B2, MAP1LC3C, MAP2K1, MAP2K2, MAP2K3, MARCHF5, MAVS, MCL1, MCM7, MDH1, MFF, MFN1, MFN2, MIEF1, MIOS, MON1A, MON2, MRI1, MRPL37, MRPS2, MRPS30, MST1, MT-ND6, MTARC2, MTCH2, MTERF3, MTPAP, MUL1, NAMPT, NAXE, NBR1, NCAPD2, NDUFS1, NDUFV1, NIBAN2, NIPSNAP1, NIPSNAP2, NKAP, NME4, NPEPPS, NR4A1, NRF1, NUP155, NUP93, OAT, OCIAD1, OPA1, OSBPL11, OSBPL8, OSBPL9, PAICS, PAK2, PARL, PCK2, PCNA, PDHA1, PDK1, PELO, PEX13, PFAS, PFKP, PGK1, PGM1, PHAF1, PHB1, PHB2, PHGDH, PI4K2A, PI4KB, PIGK, PIGS, PIGT, PIK3C3, PIP4K2C, PITRM1, PLOD2, PLSCR1, POLR3A, POR, PPARGC1A, PPP3CA, PRKCD, PRKCI, PRKDC, PTPN1, PTRH2, PUM2, PYCR1, RAB1B, RAB7A, RAN, RB1CC1, RCAN1, REEP5, RETREG1, RFC3, RHOT1, RHOT2, RIMOC1, RMC1, RMDN3, RMP64, RNF121, RNF41, RPL18, RPL18A, RPL21, RPL8, RPLP0, RPS15A, RPS2, RPS27A, RPS3A, RPS5, RPS9, RRAGC, RUVBL1, SAMM50, SAR1A, SAR1B, SARS1, SCAMP3, SCD, SCRN1, SDHA, SEC22B, SEC23A, SEC24A, SEH1L, SENP3, SERPINB6, SESN2, SF3A1, SF3A2, SGPL1, SH3GLB1, SHC1, SHMT2, SIRT1, SLC12A4, SLC12A6, SLC25A24, SLC25A4, SLC33A1, SLC3A2, SMARCAD1, SNX1, SNX2, SNX3, SNX30, SPATA18, SPATA33, SPCS2, SPG21, SPTAN1, SPTBN1, SREBF2, SRP54, SRPRA, STEAP3, STIM1, STK4, STOM, STT3B, STX10, STX17, SUCLA2, SUN1, SYNE2, TAFAZZIN, TALDO1, TBC1D15, TBC1D17, TBC1D22A, TBC1D5, TCHP, TDRKH, TEX10, TFE3, TFEB, TFRC, TGFB1, THOP1, TIGAR, TIMM23, TIMM44, TMPO, TMX3, TOM1, TOMM20, TOMM22, TOMM40, TOMM5, TOMM6, TOMM7, TOMM70, TOR1AIP2, TRAP1, TRIM25, TSG101, TSPO, TUBB, TUBB2B, TUBG1, U2AF1, U2AF2, UBA1, UBA52, UBB, UBE2G2, UBE2N, UBXN1, UBXN6, UMPS, UQCRC1, UQCRC2, USP15, USP30, USP33, USP36, USP8, UTP18, VAC14, VAPA, VDAC1, VDAC3, VPS13C, VPS13D, VPS16, VPS35, VPS45, WARS1, WDR26, WDR41, WIPI1, WIPI2, XPO1, YKT6, YME1L1, YWHAH, YWHAZ, ZFYVE1, ZFYVE16

Column: 12672_2025_2221_MOESM3_ESM.xlsx-Sheet_1-NRGs_AND_MRGs
Genes (106): ACTB, AMBRA1, ATAD3A, ATG5, BCL2, BCL2L1, BECN1, BIRC2, BNIP3, BNIP3L, CALU, CCT3, CDC37, CHUK, CLINT1, DNM1L, EEF1A1, EEF2, ESYT2, FAF2, FASN, FLOT2, FUS, GSK3A, HIF1A, HMGB1, HNRNPH1, HNRNPM, HNRNPU, HSP90AA1, HSP90AB1, HSPA1A, HSPA8, HSPA9, HSPD1, HTRA2, IDH2, KEAP1, MAP1LC3A, MAP3K7, MAPK1, MAPK14, MAPK8, MIF, MTOR, MTX1, MTX2, MYH9, NFE2L2, NLRP3, OGT, OPTN, PARP1, PDIA6, PGAM5, PINK1, PKM, PLEC, PREB, PRKAA1, PRKAA2, PRKN, PRPF8, PTEN, RAD23B, RCN1, RFWD3, RNF31, RPL11, RPL12, RPL15, RPL28, RPL4, RPL7, RPL9, RPS18, RPS3, SIRT3, SLC25A5, SNCA, SQSTM1, SRC, SRSF4, TAB1, TARDBP, TBK1, TP53, TRAF6, TSC2, TUBA1C, TUBB4A, TUBB4B, TUBB6, TUFM, UBC, UBE2D3, UBE2L3, UCHL1, UGDH, ULK1, UVRAG, VCP, VDAC2, VIM, YWHAE, ZC3HAV1

Column: 12672_2025_2221_MOESM5_ESM.xlsx-Sheet1-N_MRGs
Genes (53): ACTB, AMBRA1, ATG5, BCL2, BECN1, BIRC2, BNIP3L, CHUK, CLINT1, FASN, FLOT2, HIF1A, HSP90AB1, HSPA1A, HSPD1, MAP1LC3A, MAPK1, MAPK14, MAPK8, MIF, MTOR, MYH9, NFE2L2, NLRP3, OPTN, PINK1, PLEC, PRKAA1, PRKAA2, PRKN, PRPF8, PTEN, RCN1, SIRT3, SLC25A5, SNCA, SRC, SRSF4, TAB1, TRAF6, TSC2, TUBB4A, TUBB4B, TUBB6, UBC, UBE2D3, UBE2L3, UCHL1, UGDH, UVRAG, VDAC2, VIM, ZC3HAV1
